Paper: PMC10562323
Source: Rummagene, which extracts columns of genes from supplementary tables. Genes are given as human symbols even where the study used another organism, and not in the table's order.

Column: 423_2023_Article_3051.nxml--G-point
Caption: In this study, we examined six defined regions located in the abdominal cavity (Fig. **1**)  Location of G1–G6 points and their according anatomic structuresG1G2G3G4G5G6
Genes (5): C6orf47, BAG6, GPANK1, PRB3, CLIC1
